Paper: PMC12610388
Gene lists read by software from the paper's tables and supplementary files (Rummagene). Names were converted to human gene symbols, whatever the organism studied; row order is not kept.

Column: foods-14-03772.nxml-Table_3-Genes
Genes (9): CBR1, STARD7, GSTO1, AKR7A2, GSTM1, GSTA1, AKR1A1, GSTP1, AGBL2
